Paper: PMC5630394
Source: Rummagene, which extracts columns of genes from supplementary tables. Genes are given as human symbols even where the study used another organism, and not in the table's order.

Column: oncotarget-08-66087.nxml--Unnamed_0
Genes (10): IDH2, NRAS, FLT3, U2AF1, KRAS, CEBPA, IDH1, NPM1, SRSF2, DNMT3A
